Paper: PMC8808994
Gene lists read by software from the paper's tables and supplementary files (Rummagene). Names were converted to human gene symbols, whatever the organism studied; row order is not kept.

Column: 13046_2022_Article_2255.nxml--Gene_Protein_if_not_identical
Caption: overview of all genes and proteins presented in this paper is given in Table **1**  Summary of factors involved in t-NEPC developmentGenetic aberrationsPTENTP53RB1AURKAMYCNTranscription factorsASCL1FOXA1FOXA2FOXB2NKX2-1 (TTF-1)NKX3-1RESTONECUT2POU3F2 (BRN2)POU3F4 (BRN4)SOX2ZBTB46Epigenetic factorsEZH2PHF8KDM1A (LSD1)MEAF6SMARCA4CBX5 (HP-1a)DNA repair pathwaysPARP1SLFN11Other nuclear factorsCCND1Reduced expressionLIN28BPEG10SRRM4GIT1BIF1BHC80Signaling pathwaysmTORPRKCISTAT3LIFRWNT7BWNT11WLSPCDH-PCCREB1RETTumor microenvironmentcAMPGlutamineIL-6IL-8GRPR/bombesinBIRC5 (Survivin)NTS (Neurotensin)PTHrHCALCA (Calcitonin)QRFP (Neuropeptide 26RFa)ADM (Adrenomedullin)ADCYAP1 (Pituitary adenylate cyclase activating polypeptide)GABA
Genes (37): ASCL1, AURKA, CCND1, CREB1, EZH2, FOXA1, FOXA2, FOXB2, GIT1, IL6, LIFR, LIN28B, MEAF6, MYCN, NKX3-1, ONECUT2, PARP1, PCDH11Y, PEG10, PHF21A, PHF8, PRKCI, PTEN, RB1, REST, RET, SLFN11, SMARCA4, SOX2, SRRM4, STAT3, TP53, WLS, WNT11, WNT7B, ZBTB24, ZBTB46
